Gene lists read by software from the paper's tables and supplementary files (Rummagene). Names were converted to human gene symbols, whatever the organism studied; row order is not kept.

Genes (8): RBM38, TAMALIN, CHMP3, C1orf56, SNRPN, H2AC20, WDR74, PABPN1
Column: CTM2-16-e70593-s002.pdf-0-SRGN

Genes (17): CREM, SPRY1, PLIN2, AREG, PMAIP1, HSPA1A, RBM38, DUSP4, NDFIP2, CEBPD, WDR74, PTGS2, SNRPN, IL33R, ICOS, TAMALIN, SRGN
Column: CTM2-16-e70593-s002.pdf-1-510_5_10_5

Paper: PMC12796840
